Paper: PMC12583616
Source: Rummagene, which extracts columns of genes from supplementary tables. Genes are given as human symbols even where the study used another organism, and not in the table's order.

Column: 41467_2025_65517_MOESM1_ESM.pdf-12-antigen
Genes (11): CD101, CD14, CD24, CD44, CD80, CSF1R, CXCR2, CXCR4, KIT, PTPRC, SELL

Column: 41467_2025_65517_MOESM1_ESM.pdf-13-antigen
Genes (11): C5AR1, CCR2, CSF1R, CX3CR1, FCGR1A, MRC1, P2RY12, PTPRC, SIGLEC1, TMEM119, TREM2

Column: 41467_2025_65517_MOESM1_ESM.pdf-14-stimulus
Genes (7): CXCL1, CXCL10, CXCL12, CXCL16, CXCL2, CXCL5, PCLAF
